Paper: PMC5806351
Source: Rummagene, which extracts columns of genes from supplementary tables. Genes are given as human symbols even where the study used another organism, and not in the table's order.

Column: 13075_2018_Article_1523.nxml--Gene_for
Caption: 2-ml tube containing 5-mm-diameter zirconia beads (Hirasawa YTZ-5) and homogenized on TissueLyser (Qiagen) for **1**  Primer pairs used in qRT-PCR and size of PCR products(5’ to 3’)RANKRANKLOPGMCP-1CX3CL1RANTESTNFαIL-6IL-17IL-10BAFFIL-1βBSF-3IFNγβ-actin
Genes (11): CCL2 CCL5 CLCF1 CX3CL1 IL10 IL17A IL6 TNFRSF11A TNFRSF11B TNFSF11 TNFSF13B
